Source: Rummagene, which extracts columns of genes from supplementary tables. Genes are given as human symbols even where the study used another organism, and not in the table's order.

Genes (2296): TENM4, PSMC4, DLC1, KHDRBS1, UGT1A1, MPEG1, CASP10, STK38, RANBP2, ROBO1, BAHCC1, PRSS8, DNAJB2, NYAP1, GSE1, PPM1L, POGK, GAS7, BID, SPECC1, KATNIP, C6orf47, ARID1B, RHEBL1, NAGA, HSF4, DCLK3, DET1, FRAS1, CD207, CLTCL1, SLC9A7, EFNB3, EMILIN2, CORO2B, RADIL, DMD, JARID2, TMEM161B, FIRRM, ZFP14, NLRP12, ABCB8, ZNF670, CHD9, ZNF799, DESI2, CAT, STK39, GPRASP2, ZNF551, TRIP12, ITGA10, ENTPD2, HIC2, RGMB, ATF7IP, GPR3, TCFL5, NUP42, ITGB4, SAV1, SZT2, ACY3, PPP3CA, KCNQ5, KCNN2, IGSF8, ASXL2, HGFAC, ROCK2, MAPKBP1, COL5A1, DNAH10, NFIX, DHX38, SLIT2, NAT2, TRAP1, CD93, CREBBP, RNF144B, ZNF639, SMARCA4, CALD1, DHX15, ZDHHC18, KIDINS220, CPEB4, SPOCD1, CHDH, MED25, ZNF814, DEPDC5, DOLK, SLC38A10, PORCN, ZFP36L1, HDLBP, SPRED1, CHML, POU5F1, PLEKHM1, ZC3H12B, DYNC1H1, COLEC12, LRRC73, C1QTNF2, RECQL4, ZNF534, HP1BP3, ZNF592, PER1, FOXP4, WDR44, NONO, TRPC6, FBXO38, FRMPD1, CEACAM6, KMT2B, GRIN2C, TG, SYDE1, DCHS1, ZNF486, RBM15B, FN1, STXBP2, CASP8, DDIT4, LPIN2, TM6SF2, FCHO2, THAP4, PIGO, ATP13A1, SNRPN, BTBD7, PARD3B, ZNF565, ZNF585A, DMXL1, SLC9A3, ANKRD26, RBM12B, TP53AIP1, UTP25, ACER2, SCN3A, ZNF292, CNOT4, CCDC30, OSR2, CDX2, SOX2, ALMS1, SLC9A4, SPAG4, MAGI1, ADAMTS14, ATRX, DMBT1, ENKUR, ZNF256, NEDD9, RASL11A, ZNF100, MNMIP1, PLEKHG4, NAV3, POC5, PCDHGC3, BCL9L, PITPNM2, UTP3, CHAMP1, TBX3, MEGF8, FBXO45, TOB2, NOTCH1, FBXW4, STON2, TPTEP2-CSNK1E, PRKCG, SEZ6L2, PHF21A, PHF20, CTSV, HEPACAM2, UPF3B, ZNF263, WDR45B, EGR3, PHLDA1, TNKS, CUL9, STAG3, PHF2, SEC63, BSN, PRICKLE1, SLC6A6, COL11A1, PEAK1, H2BC11, TRIM47, RPL37A, HES1, ARHGAP17, ANXA11, SLC8A1, ZKSCAN4, MECOM, ZNF652, CTNND1, TRIM46, UBFD1, ADISSP, HOXD8, MTRR, CDK13, MAMLD1, ZRANB2, POLG, FAH, PLA1A, CCDC82, TTC27, PPAN-P2RY11, ATN1, KLHDC8B, HIPK2, CCAR1, USP40, POLM, BCKDHB, BCL9, SH3D19, ZNF426, SPTBN5, CCDC181, MYB, CACNB2, TRIM22, LEFTY2, DNAJC1, RBM48, SOX15, NEK1, NOTCH3, TMEM92, TNFRSF13B, PXK, ZBTB18, CNTN2, CCNL2, BCL2L11, WDR37, CDK17, FBN2, MICALL2, TUT7, IARS2, RNF213, SCUBE1, LILRB2, TRMT61B, ZNF546, THRA, PHF23, CEP68, ARHGEF10, CDK12, ZNF431, ESYT2, HHIPL2, NCKAP5, UBXN7, MYOCD, ZFX, OR2A4, SESN3, IGSF10, DNM2, C1QA, IFNAR1, MAP2K7, PTPRS, AGTR1, TBC1D8B, BSDC1, ATP1A2, TNS2, NGRN, CDH24, DALRD3, RING1, CDKN1B, DPF3, SMAD4, COX10, PCDHGA11, APBB1, BCL7A, PTPN12, GRIK3, ELAC2, PIP4K2A, CTSE, BRD1, ZNF273, FLNA, KRT6A, ADGRA2, TEFM, CASKIN2, DIDO1, TRIM41, ZNF507, NUP107, SMARCA1, COL18A1, QPCT, PHF10, RASSF10, OLFML2B, SPEF2, ST6GALNAC3, FOS, VARS1, MIER1, USP36, GRAP2, CYP2R1, ZKSCAN1, DDX28, VENTX, ZNRF3, CLUH, KCTD7, C6orf62, TNRC6B, CTPS2, TMEM184A, ZNF627, KMT2A, ATXN2L, MSH6, CYB5D2, TXLNA, BMP3, TMED1, SOCS1, ZC3H13, LRP1B, CAMSAP3, PDE7B, MTX1, SACK1H, YBX2, HOXC8, NRROS, NHS, SCIN, PHF1, NFAM1, PTPRN, VPS4A, EDA2R, NFAT5, DNAH7, ZC3H18, CCDC148, PPP1R10, SYT12, DDX27, MASP1, TMEM120A, GPC2, GLYR1, ZKSCAN5, COL17A1, SLC4A2, ADCY1, CACNA1F, NPR1, PCM1, CR2, PLXNA2, GPSM3, KYNU, COL6A6, MYO7B, SRPK3, ARSK, MTSS1, CDHR1, APBB1IP, RBM22, PAPLN, SOCS3, GAS6, NRIP1, AHCTF1, H3C4, SENP2, GPATCH1, TNS3, TM9SF3, PYGB, CIRSR, LRRC4, FAM131A, BANP, SYT5, PPP1CC, PRP4K, KNOP1, TAF15, NSD1, DDX52, NFIB, IBTK, TOPBP1, ZNF510, PTPRC, SUN1, CERKL, ZDHHC15, POLR2B, IGSF9B, UBR5, LIPE, CNOT10, TINF2, DAP3, MS4A14, PCDHGA3, KCNT2, SLC25A4, MYBPC2, WIPF2, SCN7A, ITGB6, ANKRD13D, SUGP1, BAZ1A, FOLH1, PCDHGB1, ZNF433, SYNJ1, ATM, FUS, IRF2BPL, ZNF615, AFG3L2, SMCR8, POU5F1B, ZNF525, KDM4D, WWC3, RYR3, ADAMTS5, AFF3, RHCG, ST6GALNAC5, RBM47, PARD3, IRF7, HMGCS2, B3GAT1, SIPA1L2, MKRN3, KLK12, SEMA3C, ABL1, CDKN2A, BCL11A, NCOR2, PDE4A, CYP4F3, MGST1, SOX10, LRRC8E, ZNF43, MKI67, ETS2, CENPF, PIM2, H3-5, EYS, CALB2, COL21A1, PLEC, COPA, PDZD4, RPS6KA4, RNF43, SMOC2, ADAMTS12, POR, ZNF253, BRD2, NKX2-1, INHBA, CPVL, PCDHA5, PTEN, ABCA8, ZNF624, RBMS3, MGAT5B, KIR2DS5, HSPA12A, SIGLEC10, POLH, TTLL4, ZNF233, IFIH1, BLZF1, SMARCAD1, RREB1, NBEAL1, HLA-B, FOXQ1, ANKRD11, WDFY3, ZNF436, RYR1, NCAM1, COL7A1, DIP2C, FOXN2, MIA2, RPTOR, PPIAL4C, ZBED2, WDR46, ZNF763, RBMX2, MED13L, RNF217, NCOA5, PPP1R13B, PCK1, TGIF1, ZNF33B, DUSP2, PALM3, ZNF318, DCHS2, NAA25, MAP3K4, P4HA2, SETD1A, MYH7B, ZNF84, TSPYL2, TAF4, AP1M2, EPB41L3, TNIK, NAB2, SUPT5H, HEXIM1, RPP25L, RGL2, CARD6, TOPORS, TTYH1, F11, CNP, CNST, PRKDC, ARID5B, EGR1, PSAT1, RWDD1, ZNF177, OSM, ENAH, REM2, DUSP16, VCPIP1, FBXO31, DCLK2, KIAA1549L, SCAF1, RTN3, SYNE1, IGSF3, AEBP1, ZHX2, ZNF491, CUL7, NCAM2, STRN3, IL1R2, ADGRL3, OTUD3, JAG1, CFAP92, GTPBP10, ABR, TBC1D10C, EXT1, MTMR12, LYSMD1, KDM3B, CHD8, MUC16, KRT5, COL5A3, PNPLA8, B9D2, ZNF658, TRIM39, CHFR, HSH2D, LRP1, CWF19L2, RAPH1, ZNF841, ATG2B, KLHL15, RSPH1, CIC, TEX14, HMGXB4, PGS1, CLSPN, SCAP, HMGCL, PPP1R12C, SBSN, SIGLEC11, NAP1L3, RHBDF1, CEACAM5, LTBR, RAB40C, ZNF441, INPP4A, PDLIM4, SPNS3, TGFBR2, APLNR, SLC25A43, ALCAM, ELL2, MBD6, BAHD1, TP53BP1, CYP4F22, LRRK1, DNAJC9, ITGA2B, RASAL1, CBLN1, ZDBF2, TSC2, CEP162, PCDHGB5, NLGN4Y, NOP9, SLC35G2, GBE1, SPEN, OBSCN, UBC, SRCAP, LDB1, PALB2, SP4, ZNF776, AFF2, RIC1, ZC3HAV1, RALGAPA1, BZW1, TMX1, RFC1, PCNT, ZNF28, MRPL37, AREG, CLDN5, IKZF1, AOC2, SLC4A5, SGIP1, MAGEA3, SPRY2, ANKRD36, COL25A1, RAPGEF2, ZNF347, CACNA1H, CTSB, TBCK, RCN1, RPL8, TEX10, ITSN1, ZMYM1, TP53I11, SENP8, LRP4, ZNF260, CDH1, ARK2C, ZNF677, ANK2, FBXO15, BTBD10, ZNF502, GASK1B, GRIK2, ASTN2, HAUS8, XPO5, ATP10D, IHH, CPT2, CP, TRIP11, EPPK1, STEAP4, DISP2, TAF1L, FOXA2, ELF3, SIPA1L3, SLC35C1, ZC3H11A, SFI1, GIT1, SCN9A, AMBRA1, VHL, REXO1, SALL2, PCDHB12, FGF7, ZNF623, BDP1, WT1, NEB, TMPRSS6, TOX3, MFSD12, GSDMB, TICAM1, MDN1, DDC, ADAMTS6, IGSF1, PTCH1, ARHGAP33, TRAF6, CEP126, ZNF12, CSF1, SNX12, PLXNA3, TROAP, LENG9, COA7, ARHGAP21, DST, TNFSF13, TMEM51, ARHGEF15, INVS, H4C5, RNF115, TRIM27, RBMX, ZNF878, EBF4, IGFLR1, RIMS1, XRN1, TVP23B, CEACAM19, MTBP, IGSF9, TTLL7, TUBA1A, BLTP3A, IKZF4, RAI1, MTCL3, BRAP, LRRC8C, EIF5B, PLXNB1, STAU2, APLP2, PPIA, PPP2R5B, NRK, SACS, AFTPH, BCL3, PSME4, DNAJB5, SNAPIN, INPP1, QSER1, SAMD9L, LIPC, SLC39A13, FCGBP, ZNF395, SERPINA1, CCDC92, TREX1, STK26, PCSK7, SLC16A12, DDR1, HECTD2, TTC7A, GATAD2A, JADE1, PTPN3, DOCK3, CYP2C8, NINL, CPXM1, ALDH3A2, ANKRD12, FIGN, NFATC2, TTBK1, SRSF11, NLRP2, CCPG1, MYO9B, KCNA6, F13A1, RBM15, ULK1, ASCC3, BCLAF1, TP53BP2, LAMP3, RBPMS, GRIN2D, GLIS1, PHAX, IL22RA2, FGF14, KAT2A, ZBTB16, ATP9B, ACTB, RASA2, SCAF11, FLCN, KLF15, GBP3, AGPAT2, TRIL, GAL3ST4, NXF1, TNRC18, SNX16, UTP6, TACC2, JUN, ANKAR, RAP1GAP, TP53, FAM168B, MSH3, PCLO, PLXND1, TMEM204, PIP4K2C, SLC12A9, PPP6R1, ZNF337, FARSA, SPIB, DHTKD1, CNOT6L, CTCF, TADA3, PNISR, JADE2, ZFP64, HMCN1, FRMD3, SH2B1, SLITRK2, KIAA0825, EIF5, RAE1, ING5, SLC16A10, RNF32, LTBP3, ANKRD17, NFRKB, DNAJC6, PRDM2, LAMA4, KIF7, PTPRZ1, ZNF287, GDAP2, PCDHB5, METTL3, SPPL3, PCDHB14, SEMA4C, PHB1, SRSF1, VPS13B, TIPARP, ADCY2, PDZD2, FZD1, ZNF672, L3MBTL4, RBAK, ITGBL1, DIAPH3, PCDHB13, PRRC2B, PIK3R1, CCN5, ZBTB12, DBI, CAMTA1, LATS1, MZT2B, KMT2D, COL8A1, PSD2, KLHL17, RUNX3, SUCLA2, ZNF593, ARNT, EED, PCDHB2, CUX1, ZNF714, MCM4, BRD10, CARHSP1, DCTN4, ZNF816, TECTA, SLC16A6, SOX9, ARHGAP9, RPL5, NKD1, MMP9, NSG1, MAN1A2, EPHA4, SMG7, OPN3, NPTXR, SAP130, ALG10, KLC2, ETV1, MED17, ARL13B, PRRC2A, SLC12A2, ZNF300, PCDHGA8, HSPD1, BCKDK, PYGO2, ZNF33A, PDZRN3, RTN1, FOXM1, PPP6C, PPIG, SHKBP1, PRORP, H1-4, FKBPL, JAK3, AMER1, LRRC47, SLC6A7, SLC16A2, MRPL22, TRIM56, RPRD2, RARG, SLC18A2, MAP2K4, KLHL32, MFRP, CACNA1A, TFAP2E, JAK1, RPS6KL1, FHDC1, NUFIP1, ZNF506, CDH13, CD2, H2BC17, C9orf152, DDX50, KLF5, TLL2, PLEKHG6, EP400, HOXD3, MRPL12, ZNF226, TNFAIP3, MAP3K3, RAET1E, KIF5B, SLC20A1, EIF4G1, GPR155, SP100, CNTN3, PRR14, COL6A3, ATG16L1, EPAS1, NKX2-2, TTC16, TGIF2, TLCD1, FGGY, ZNF227, SORBS2, ADGRE5, AGO2, EDC4, PRKAR1A, HAS3, ISCA1, WDFY4, PCDHB7, COL14A1, KAT6B, TMEM87A, HSPA8, PHF20L1, FOXO4, ANAPC13, ABI2, PSD3, RPS6KB2, FAM50B, UQCRC1, EMP3, CCDC144A, SOD1, USP54, MARK2, ARHGEF3, ZNF469, SAMD10, GAL3ST1, FAM20A, GPS2, ADAM28, YTHDF3, PRKCB, TMTC4, MX2, AARS2, SNX18, ADGRG1, ADAM8, COL4A4, AKAP12, PHF14, NSUN7, RCE1, SRP19, TFCP2, ZNF804A, TARS2, MIDEAS, COBL, KIF1A, EVPL, AJAP1, LMTK2, OTOF, SENP6, TNPO3, DLL3, REV3L, SPHK2, SYT8, ZNF570, PPP1R26, NPM1, ZSCAN18, TTN, STK31, HGF, ZNF429, FAN1, TBC1D4, ZNF10, MED12, FBXL19, MYH15, TMEM100, TMC6, HDAC2, TDRD3, ZBTB25, CPAMD8, MEX3B, BUB1B-PAK6, TSC22D1, DAZAP1, PCDH17, ZIC1, MTDH, GSK3B, SEC24C, MBLAC2, STIL, ZNF780A, LEPROTL1, NAV2, KDM5B, CYB5R1, PPP6R2, MED13, BAG6, ANK3, KEAP1, EYA1, TIE1, ZNF470, TRAM1L1, MZT2A, PLXNB2, MARK4, UCKL1, SAMD4A, DDX5, KCNH2, PCDHA6, SLC12A7, FKBP10, EIF4G3, CD37, SYCP2, ZNF568, MEN1, RBM27, GOLT1A, RAD21, PRPF40B, COBLL1, FUBP1, NLRC4, HNF1A, METTL1, SLC16A7, ROS1, ABCA12, PDE10A, PNPLA3, ZNF582, ZBTB37, APC, MRTFA, TLE1, DROSHA, ZDHHC21, ACSL6, ZNF518B, EP300, NYNRIN, PRDM15, AHDC1, NAALADL1, GATA3, DHX36, CD40, SH3BP2, DBR1, DPH7, COL16A1, RAB28, CAMTA2, E2F3, DSCAML1, ZSCAN22, ADAM9, CEP250, JAG2, PXN, GLI1, PROB1, CLGN, EHBP1, SMC5, FAT1, USH1C, SAXO6, ITPR2, PRG4, WWC1, MAP3K1, ATP2B4, HLA-E, PTPN6, RNF126, MFAP5, KBTBD4, CD177, PRRG1, HDGF, SHANK2, FAM222B, ALB, CAMSAP2, BRF1, UTP20, ZNF687, CIITA, ZC3H12A, ZMYM3, MTRFR, POLA1, SEMA5A, FAT2, COL4A2, SPATA2L, RLIM, ZNF248, HERC2, ZNF519, RNF169, BMP2K, RNF19B, SLC38A3, BCOR, FBP1, FBXW7, GOLGA3, ROCK1, EPN2, ADGRB1, SCG5, DENND4B, SNAPC1, FAM222A, ASAP1, GATA2, CST3, KLF6, SYMPK, CAPN12, BARX2, PTGER4, LDHA, TFDP2, NAV1, ABCG1, DHX57, PDCD10, ZNF142, TCF12, RGL3, ATR, CHEK2, CASP4, MRPS5, PODN, ALDOB, NCOA3, INPP4B, CEP170, ROBO2, SQLE, ZNF195, CNTNAP3, DCLK1, ADAMTS1, RSPH3, CNOT12, GNAI1, ESR1, NCOR1, VWF, HSPB8, DACT1, GPRC5A, IQSEC2, SLC39A1, ABCB4, PARP9, CYP2B6, LRRC14, ITPR1, EDNRB, NOXA1, TMEM222, SPEG, TUBB6, EPHA10, MAPDA, FOXP1, PPFIA3, WDR81, C19orf44, TMEM44, TET3, RBM14, SETD1B, LILRB5, PLXNC1, PGR, DNAJC25, LRRIQ1, ZNF541, ERRFI1, CCDC171, KLHDC7A, FLI1, TOP2A, POSTN, SPRR2B, RGS18, HTR2B, DSC3, CRTC1, KNTC1, TDRD5, BRCA2, ZNF112, CNTLN, PKHD1, ACSS3, SREK1, HTATSF1, PCDHB9, CCSER2, JUND, EVC2, VN1R1, ADAMTS15, DNAH5, GOT1, FGF9, RBM34, HECW1, TRIO, ASIC2, CERK, WDR25, MS4A1, INSYN1, WAS, SUPT16H, TNRC6C, EXPH5, AIFM3, MGAT5, HELZ2, KCNA5, ZNF91, STAG2, ZNF563, FAABTP, CHERP, TMC5, EGFLAM, TRPA1, ZNF454, ANK1, AMDHD1, KLHL9, BEST1, FAM131C, SDR39U1, FBN3, GRN, TAF3, AGL, SCAF4, ATL1, JAZF1, UNC79, SNAI1, LSS, FZD8, MYO10, SLC27A3, DYSF, TUBGCP6, ANKRD13A, STPG1, ADGRL2, KCNJ3, LYST, DOP1B, SERPINB8, ZNF549, P2RY11, MIMS2, STAB1, TYMP, PATZ1, DNAJC11, TRAM1, HLA-A, INCENP, PTOV1, LPCAT3, ATIC, ROM1, ZFHX4, ITGAX, GLUD1, APOB, TRIOBP, TTC32, BCHE, PLOD3, MCRS1, CMYA5, MYOM3, CASD1, ATP13A3, PCDHGA6, RAB32, ARHGAP30, XRCC2, ABCB1, ARFGAP2, CCAR2, CUEDC1, AJUBA, SENP7, COL11A2, ZNF497, RARS1, NHSL3, ZNF552, EHD3, COL12A1, KDM6B, PXDN, CYP51A1, CLCA4, LMTK3, DSG3, BASP1, CD46, TUBB4A, MARCHF4, ARID4B, XRCC4, PTPRH, H2AC20, DNMT3A, GK, MTA1, LAMA2, ZNF160, FRMD6, C19orf47, BCAR1, PPP6R3, PPP2R3B, ANKFY1, DBH, MAGED1, ZNF449, CPLANE1, SYNPO2, DTNA, POM121, LRRN3, CUBN, DLD, ZNF791, SSRP1, TSPAN15, PTPRB, DNAH6, ZNFX1, ZNF529, DRD2, SLC38A2, NSRP1, STAT6, POLR2A, ZBTB41, DOCK6, EZR, CYP4F2, TBC1D2, ZNF284, ZNF74, CPT1B, MYH11, UTRN, ADAMTSL1, MMP12, TAGLN2, NF1, TET1, NUP188, NPDC1, NCOA6, COL22A1, ZNF683, SALL1, ENC1, BRD7, EPHA7, PCDHA10, CSNK1E, RIF1, PLCB4, BLTP1, TPR, ITGA8, CBX8, H2AX, COL4A1, CEP164, ALG13, NOS1, GPR37, FBXO7, SRC, ZNF442, HNRNPM, FRMD4A, SMOX, ADAMTS7, TRAF3IP2, ZNF644, PEAR1, POU2F3, HDAC4, ASXL1, RBM5, HECA, SOSTDC1, GRIN3B, CLSTN2, OR2A7, GGCT, AKAP6, GAS2L2, ADAMTS9, TRMT112, ZNF141, CELSR2, ZNF420, ZNF468, PLCG1, GBP5, RP1L1, ACSM2A, LRIF1, NRCAM, FMN2, LRRIQ3, IREB2, ASAH1, CLEC4E, FAM120A, EEF1A1, SLC66A1, SETD2, DAG1, FBXO34, KDM5C, ACE, ZNF432, ZNF48, TBC1D9, CA1, CDHR2, SLC6A4, IL21R, MED12L, ZNF416, SRSF5, ZFYVE27, PITPNM1, SRRM2, DNAH2, IRF2BP2, PLEKHH3, FAM168A, ZNF107, KIAA1217, SPDEF, IFI44L, LPAR6, MOV10, LRRN2, NOD2, HECTD4, TJP2, RAB11FIP2, NFE2, USP10, VPS13A, PHLDA3, TMEM192, USP8, TAS2R20, MAP1B, SEMA5B, EME1, PRKCA, ABCA13, CBFB, ITPR3, ANO8, XKR9, CDC42BPG, RSF1, MAPT, ZFP36L2, PEG3, MYOF, KDM6A, FILIP1L, FANCE, SPI1, TCF7L2, HOXB8, SHROOM2, PPP2R1A, CLEC14A, YLPM1, PLEKHA4, LCA5L, AKAP9, DOCK2, ERG, CTNNA2, NLRP7, MED23, FOXK1, DXO, ZNF22, SYNE2, CROCC, TRAPPC10, COL9A2, DENND3, ZNF408, EZH2, UGT1A9, HHIPL1, RASSF1, SELPLG, PGAP6, TGOLN2, LRRC24, PCDH20, FXR2, DSE, KDM2B, ANKIB1, VCL, IRGQ, TRIP10, KDF1, DNAH11, UPF3A, CLCN3, GTF3C1, GRIN3A, SLC23A1, NALCN, SLC6A12, GNPTAB, PCDHB4, SLIT1, FAT3, HSPG2, GCNT4, DHDDS, FAM227B, KHSRP, ASAP2, TNRC6A, TCOF1, KCNK10, HMGB1, CEP95, FASN, PRPF40A, PATL1, TAP2, TTF1, ZNF140, IRF2, EWSR1, PLSCR4, ZNF3, TSHZ3, PDIA6, KLHL28, PLXNB3, ASPHD2, ADNP, SLC9A2, RBBP6, LLGL1, PBRM1, BTRC, TRAM2, LMNB2, RELN, TMEM176A, ZCCHC14, ZNF790, TXN2, COL26A1, TDRP, CCNB3, REPIN1, ERCC6, KIF19, SPSB2, INPP5F, HDX, FZD5, MST1, CX3CL1, CIRBP, CSPG4, ADGRL1, ASF1A, SUSD3, FOXO3, TSGA10, POLR3H, DBF4, FAS, ALS2, PDS5B, TEK, ZNF521, HNRNPL, KLHL21, FTO, PROC, ARID1A, ABCC9, MRPS22, SUPT20H, MAPKAPK3, FOSL2, FMN1, NCKAP5L, RBPJ, ZNF343, NF2, MUC1, KMT2C, TPBG, ARHGEF18, FRZB, ARID4A, POTEF, CDKN1A, ZNF90, GLI2, KAT5, HHIP, UTP14C, PPARGC1B, LAMC3, IL33R, ZNF701, AFF4, ARSJ, PPP2CA, RUNX1, SCYL3, P2RY13, EPHB6, TTYH2, ANP32A, PRKAB1, BUD13, PCDHB11, HSDL2, NOSTRIN, RERE, CA3, EPHA1, ACLY, TCF7, PROSER1, PGBD2, CSPG5, UVSSA, ADAM22, SLC45A3, SMC4, GNL3, TSPYL4, INPPL1, LRP12, FAM193A, IFI16, FAM133B, ADGRD1, PRUNE2, RSPH4A, STX10, KANSL1, DPY19L2, TMA7, SETBP1, TCERG1, PARN, ERBB3, LRRC40, HOXA3, NCF4, SLITRK6, SPCS3, ATAD5, DSP, NLRP3, SELP, TGM1, ANKRD46, SEC22A, TSLIG3A, IGSF11, SEMA3D, KDM1B, GPR87, SKIC3, AXIN2, CRACD, RBM10, GABRB2, TIAL1, ADAMTS2, KCNH1, MSL1, HIVEP3, PHYHD1, SLC9B2, MAN2B2, NUMA1, KCNH4, SUN2, ZNF471, MED24, EPHA2, ZNF530, PKHD1L1, ALPK3, FOXA1, ZNF628, GAS2L1, FXR1, CFH, OAS2, ULK2, HERPUD1, TBC1D2B, PLAU, PIGR, PIGB, ADAMTSL2, MAP3K11, ATP1A1, BAZ2B, CHD3, ACSS2, NDUFAF6, MALT1, STON1, GIGYF2, PTCH2, MPRIP, GIGYF1, MUC6, SSUH2, TXNIP, DYRK1A, ACVR2A, ELOVL3, SMC3, MAP1A, GRHPR, TARBP1, HTR3A, SDHA, HOXA1, ACVR1B, CHST2, PEX11G, PYHIN1, DLX6, OSBPL11, AHNAK2, INTS1, GBP1, CD274, PRRC1, CATSPER1, SYNGR2, CHD1, LPIN3, TBC1D10A, ZBED4, THPO, CNTNAP1, EMX2, GZF1, ARL11, DCX, TBX21, ZNF780B, INTU, NAA15, ZNF71, PDCD1, CD22, COX19, SPX, ELAPOR2, ATOSB, GCFC2, CFL1, INF2, LARP4B, GPR18, PPP1R15B, TAFA2, ZNF787, SEZ6L, TCF4, MYO15A, PRDM16, MAP10, GPR158, SMARCC2, PLEKHO1, ERICH3, ACTN4, GGNBP2, POM121C, SDK1, GREB1, GNAZ, TPP2, THOC2, SLC47A2, NUP214, NID2, INSYN2A, TSC1, PTPN14, EMG1, ABITRAM, IRS1, PRRT2, TCEAL5, ZNF283, CTAGE1, PRKCI, ABHD8, PPP1R12B, PHTF2, UBQLN2, PSMC2, PCDHGA1, DZIP3, ARID3B, LTN1, GRIN2A, RFX3, SYN1, MUC4, LARP1, COG5, TET2, PRRC2C, BTAF1, RB1, ZNF609, ZNF737, KIFC3, RARS2, NSUN3, NEIL1, ITPKB, CELSR3, MNDA, MIMS1, PPARGC1A, UNG, MORC4, MMP10, ZMYM4, CLCA2, RIPK4, APAF1, PTPRT, GAPVD1, IL1RAP, GFRA1, BLTP2, PCDHGB4, NHLRC2, UBXN1, ALDH2, SEC31B, ZNF443, H1-2, ARMCX3, PHACTR1, ZNF439, PHLDB3, MAGEL2, FAM53C, LIAT1, C18orf54, KLHL36, CIZ1, UBR4, PHGR1, LTBP4, MAPK15, NTAQ1, SIGLEC14, POU2AF2, WAC, TRIM55, OSER1, CUL3, DTWD1, RAD54L2, CST1, SF1, RBM39, RPAP2, CD44, ASPM, RUNX2, PCBP2, EHMT2, PLEKHG2, PLEKHA7, ARIH2, MTUS1, NLGN4X, ZNF675, RNASEL, MAP3K12, ZFHX3, STK11, SMC6, MYRF, CKLF, FBXO21, TVP23C, GTPBP4, ZNF490, TOM1, N4BP2, ZBTB22, FANCB, HOXB2, PARD6G, DENND2B, BAG4, ZNF750, SCN2A, PCDHGA9, SEC31A, SYT9, FBXO42, KMT2E, ZNF382, HERC1, OXSM, RTTN, ARVCF, PHLDB2, BCAN, TCP10L, FLNC, SMURF1, SIGLEC9, DLGAP3, LRRC37B, PCSK5, DOCK5, SYNCRIP, PLA2G3, SBF1, ABCA5, ATP10B, HNRNPA1, CLMN, PCDHB3, RASA1, IL7R, FOXC2, INCA1, GRB14, NFKBIE, NBEA, SNAI3, ESPNL, RENBP, KRT6B, ARID2, NR1H4, MAST2, KCND3, FAM78A, TMEM171, HIVEP2, SOX21, KIF21A, NFKBIZ, SLC25A5, RNF25, MRPL2, EFR3A, SREBF1, HNF4G, PLA2R1, GDF5, CORO6, NRM, SPG7, ZDHHC8, HOXB3, AKAP3, DDX3X, PHLPP1, SLC12A5, B2M, MOV10L1, TMEM74B, GLT8D1, CEP85L, LARP1B, LAMB1, CSMD2, NOC3L, ESYT1, KCNA3, VPS9D1, CPED1, ZBTB7A, IRX3, PRTG, MSLN, ZNF607, DHX16, BLM, P2RY8, WASF3, RIPK2, COL15A1, DUSP3, HEATR5B, CTNND2, TMEM119, ABTB1, CBR1, XBP1, POGZ, TRERF1, SCRIB, KCND2, SPTBN2, CCDC120, SLC25A25, HERC3, IKZF5, BTNL8, SIX1, TMEM174, ESF1, NMNAT2, CLCN5, MUC5B, FAM117B, SEMA4B, MXD3, ARHGAP35, UNC45A, NCDN, SMAP1, CETP, MYLK4, PSIP1, SRRT, ZNF473, ESPL1, ZNF646, CAMKK1, HCFC2, ZNF860, PPAT, HRNR, RAPGEF3, IGF2R, SIGLEC6, MAST3, BCORL1, ZBTB20, ZNF516, PCDHGA2, ZNF208, MN1, NISCH, ZBTB7B, FLG, MIA3, CORIN, GRHL1, NBPF10, ZNF445, DBF4B, WNK2, LRP2, PKN2, TTC9, GOLGB1, ZNF696, JAKMIP1, CITED2, H4C11, RASAL2, ALPP, ADHFE1, ALOX15, ATG14, MGA, ZNF831, NFATC4, NR4A2, SCNN1D, COL1A2, ERF, FIGNL1, TAF1C, OSBPL8, TUBB2B, ZNF117, WRN, FHIP1B, NOTCH2, ASF1B, NPTX2, FADS1, USP9X, SREBF2, ETV4, ITGB8, FOXRED2, UGT2A2, IDS, BAP1, ZNF484, NUP98, AXIN1, TUSC3, ZNF461
Column: 41598_2019_42729_MOESM2_ESM.xlsx-S4_by_gene-Unnamed_2
Caption: and focused on the 143,444 frame shift mutations represented in this cohort (see Table **S1**)  Tables S1-S4

Paper: PMC6488612
